Paper: PMC3146452
Gene lists read by software from the paper's tables and supplementary files (Rummagene). Names were converted to human gene symbols, whatever the organism studied; row order is not kept.

Column: 1471-2164-12-330-S16.XLS-Sheet1-Unnamed_2
Caption: monocytes relative to DCs that were down-regulated in monocytes relative to DCs (Additional file **16**)  Additional file 16Table S10. Target genes that are down-regulated in monocytes relative to DCs and that were predicted using PicTar or Targetscan, to be targets of miRNAs that are over-expressed in monocytes relative to DCs  Click here for file
Genes (42): CEP170, CAMSAP2, KCNN4, CBFB, CSF1, ATP13A3, ATP6V1B2, SOWAHC, BCAR3, BFAR, SEPHS2, ST6GAL1, LIN7C, IKBKB, ACVR2A, MAP3K4, CLTC, PPARG, TXNRD1, NRP1, PLAU, RNF111, ARCN1, SDC2, ATP6V1A, TARDBP, ASPH, ETNK1, MAT2B, FBXW11, ACVR1, DICER1, KMT5B, AFTPH, STX3, EIF5B, MITF, M6PR, NFE2L1, BCL7A, KTN1, SLC7A11

Column: 1471-2164-12-330-S7.XLS-Sheet1-Unnamed_3
Caption: were predicted in promoters of miRNAs up-regulated in DCs. For 10 out of the 1**7**  Additional file 7Table S3. Library of TFBS motif for which the cognate TFs are expressed (presence = 1) or not expressed (absence = 1) in DCs  Click here for file
Genes (117): NFE2, MEIS1, NR2F2, RELA, PPARG, NR6A1, LHX3, NFIL3, FOXO4, SOX9, FOXL1, ZBTB6, PAX5, PAX2, NFKB1, IRF2, EGR3, FOXC1, JUN, POU3F2, HLF, CEBPB, NFE2L1, TBP, STAT6, YY1, E2F1, EGR1, HSF1, IRF1, TAL1, TLX2, CUX1, MEF2A, NKX3-1, RORA, KLF12, BACH1, PATZ1, CREB1, ELK1, GATA3, ESR1, HAND1, ELK4, ARID5B, RREB1, FOXO3, NR2F1, SRY, XBP1, SP1, MYEF2, ATF6, ALX1, MZF1, MYC, ZBTB18, SREBF1, RFX1, POU3F1, RUNX1, FOXJ2, FOXD1, GATA6, NHLH1, ATF2, ARNT, SPI1, GATA1, POU2F1, GATA2, GABPA, ZIC2, EGR2, STAT4, FOXI1, TP53, BACH2, IRF7, NKX6-1, MYOD1, NR3C1, TOPORS, DDIT3, CDC5L, SRF, REL, AHR, NKX2-2, STAT1, HSF2, STAT5A, TFAP2A, ZEB1, PBX1, HIVEP2, CEBPA, BPTF, USF1, REST, NFIC, TFAP2C, EP300, MAX, SPIB, FOXD3, TCF3, ELF1, TFAP4, MYB, STAT5B, STAT3, FOXO1, PAX6, VSX2, FOXF2

Column: 1471-2164-12-330-S4.XLS-Sheet1-Unnamed_1
Caption: reveals that they have 13 TFBSs in common (Figure 2, Table 3, Additional file **4**)  Additional file 4Table S2. Overview of over-represented TFBS motifs in promoter seqeunces of miRNAs that are upregulated in monocytes or DCs  Click here for file
Genes (15): GABPA, STAT3, SPI1, MZF1, NR6A1, ATF6, RREB1, SRF, YY1, GATA1, SPIB, TFAP4, STAT6, PATZ1, TCF3

Column: 1471-2164-12-330-S15.XLS-Sheet1-Unnamed_2
Caption: to be down-regulated at all time points in DCs relative to monocytes (Additional file **15**)  Additional file 15Table S9. Target genes that are down-regulated in DCs relative to monocytes and that were predicted using PicTar or Targetscan, to be targets of miRNAs that are over-expressed in DCs relative to monocytes  Click here for file
Genes (38): MEF2D, EGR3, RBM38, NR4A2, CCNG2, FOXO1, GAS7, JUP, MTSS1, KDM3A, UTRN, PDE4D, SLC25A37, MKNK2, KLF4, RNF138, NEDD9, YES1, SNAI1, OSER1, TTC19, PLK2, PELI2, VAMP2, IL10, CDKN1C, CD4, SIK1, APBB3, FOS, NBEAL2, JOSD1, SOX4, PTGER4, KLHL24, MYLIP, JMJD1C, STK17B

Column: 1471-2164-12-330-S17.XLS-Sheet1-Unnamed_1
Caption: PicTar and TargetScan target gene sets (Additional file 14, Figure S6 and Additional file **17**)  Additional file 17Table S11. Elements in the Venn diagram intersection of Figure S6D to S6F  Click here for file
Genes (20): TMED5, ACVR2A, ZMYM2, MYLIP, MITF, SIK1, MAP3K4, FOXO1, PDCD4, RNF138, ZBTB18, ALDH1A2, TARDBP, SLC4A7, TDRD7, PELI2, CCNG2, ADO, SGPL1, PRR16
